Paper: PMC3887047
Source: Rummagene, which extracts columns of genes from supplementary tables. Genes are given as human symbols even where the study used another organism, and not in the table's order.

Column: pone.0085313.s003.doc-0-Supplementary_table_3_Protein-protein_interactions_according_to_PINA_searches_2
Caption: searches were performed in the PINA: Protein Interaction Network Analysis Platform database (http://cbg.garvan.unsw.edu.au/pina/) [22] (**Table S3**)  Protein-protein interactions between proteins encoded by genes in detected CNVs and VACTERL candidate genes* (DOC)  Click here for additional data file
Genes (16): BCL2, CDC27, CNDP1, DOCK8, JAK2, MYH11, PIAS2, RANBP6, SALL3, SERPINB4, SERPINB5, SMAD2, SMAD4, SMARCA2, TCF4, UHRF2

Column: pone.0085313.s003.doc-0-Supplementary_table_3_Protein-protein_interactions_according_to_PINA_searches_3
Genes (14): BRCA2, CHD7, CNDP2, GLI3, HOXD13, MBD1, MYCN, NEDD4L, PMAIP1, PTEN, SLX4, SMAD2, SMAD4, TCF4
